Source: Rummagene, which extracts columns of genes from supplementary tables. Genes are given as human symbols even where the study used another organism, and not in the table's order.

Genes (1024): AARS1 AATF ABCD3 ABCF1 ABCG2 ABTB2 ACAT1 ACBD3 ACKR3 ACLY ACTB ACTG1 ACTN4 ACTR3 ADAR ADRM1 ADSS2 AFG3L2 AGPS AGRN AHCY AHCYL1 AHNAK AIMP2 ALDH9A1 ALDOA ALYREF ANKLE2 ANKRD52 ANLN ANP32B ANTXR1 ANXA1 ANXA5 ANXA7 AP3M1 APEX2 APLP2 APRT AQP3 AQR ARID5B ARL5B ASPM ASS1 ATAD1 ATAD2 ATF6 ATP1A1 ATP1B1 ATP1B3 ATP2A2 ATP5F1A ATP5F1B ATP5F1C ATP5F1E ATP5IF1 ATP5MC3 ATP5PB ATP5PD ATP5PO ATP6V0C ATP6V1A ATP6V1G1 ATR ATXN10 AVPI1 B2M B4GALT1 BAG2 BAG3 BAIAP2L1 BASP1 BAZ1B BCAS2 BIRC6 BMS1 BOD1L1 BRIX1 BSG BST2 BUB1 BUB1B BUB3 C1QBP CAD CALR CAND1 CANX CAPN2 CAPRIN1 CAPZA1 CAVIN1 CBX4 CCDC127 CCDC47 CCDC6 CCDC86 CCN1 CCN2 CCNA2 CCNB1 CCT2 CCT3 CCT4 CCT5 CCT6A CCT7 CCT8 CD109 CD55 CDC20 CDC42BPB CDC5L CDC6 CDC73 CDK1 CDKN2AIP CDT1 CEBPB CEBPD CEBPZ CELSR2 CENPF CEP295 CEP72 CFL1 CHAF1A CHAMP1 CHCHD2 CHD4 CHMP1B CHMP4B CHUK CIB1 CITED4 CKAP4 CKAP5 CKB CKS2 CLPTM1L CLTC CNOT11 COIL COL1A1 COL4A1 COL4A2 COL5A1 COLGALT1 COPA COPB1 COPB2 COPG1 COX4I1 COX5A COX5B COX7A2 COX7B COX8A CPD CPLANE1 CPS1 CPSF2 CREG1 CRIM1 CRTAP CSDE1 CSE1L CSPG4 CSRP1 CSTF2T CSTF3 CTAG2 CTH CTNNA1 CTNNAL1 CTNNB1 CTPS1 CTR9 CTSC CTSZ CYBA CYC1 CYFIP1 DAB2 DAD1 DARS2 DBR1 DBT DCAF1 DDAH1 DDB1 DDIT4 DDX1 DDX17 DDX18 DDX20 DDX21 DDX28 DDX46 DDX5 DDX60 DEGS1 DHCR24 DHX15 DHX8 DHX9 DIP2B DKC1 DNAJA1 DNAJA2 DNAJB4 DNAJC21 DNAJC6 DNAJC9 DNMT1 DNTTIP2 DRG1 DSG2 DSP DTL DUSP1 DYNC1H1 DYNC2I2 EBNA1BP2 ECEL1 ECHS1 EDF1 EEF1G EEF2 EFEMP1 EFHD2 EFNA1 EHD2 EID1 EIF1 EIF2AK1 EIF2S1 EIF2S3 EIF3A EIF3B EIF3D EIF3H EIF3I EIF4A3 EIF5B ELP1 EMC7 EMP2 ENO1 EP300 EPAS1 EPHA2 EPRS1 ERP44 ESYT1 ESYT2 ETS2 EXOC8 EZR FARSB FASN FEN1 FH FKBP10 FKBP4 FOXC1 FSCN1 FSTL3 FTSJ3 FUBP1 FUBP3 FUCA2 FUS FXR2 G3BP1 GADD45GIP1 GAL GALNT2 GANAB GAPDH GART GBF1 GCN1 GDI2 GEMIN4 GEMIN5 GGNBP2 GHITM GINS2 GLO1 GLUD1 GMPS GNAI3 GNB4 GNG11 GNG12 GNL2 GNL3 GOLPH3 GOT1 GOT2 GPI GPKOW GPRC5A GRN GRWD1 GSS GTF2B GTF3C4 GTPBP4 H1-0 H1-10 H1-4 H2AC11 H2AC13 H2AC25 H2AC6 H2AX H2BC13 H2BC21 H2BC26 H2BC5 H3C10 H3C8 H4C11 H4C16 H4C3 H4C5 H4C8 H4C9 HACD2 HADHA HAT1 HCFC1 HDAC2 HDGF HEATR1 HEATR5B HERC1 HERC5 HES1 HEXIM1 HMGB2 HMGCS1 HNRNPA0 HNRNPA2B1 HNRNPDL HNRNPF HNRNPH2 HNRNPL HNRNPM HNRNPU HNRNPUL2 HPD HPDL HPS6 HSD17B10 HSP90AA1 HSP90AB1 HSP90B1 HSPA13 HSPA14 HSPA4 HSPA5 HSPA8 HSPA9 HSPB1 HSPD1 HSPG2 HTATSF1 HUWE1 IARS1 IARS2 ICAM1 ICE1 ID1 ID3 IDE IER2 IER5 IFI30 IFT25 IGF2BP1 IGF2R ILF2 IMPDH2 INSL4 INTS1 INTS13 IPO7 IPO9 IPPK IQGAP1 IQGAP3 IREB2 IRS2 ISG15 ITGB1 ITM2B ITPR3 IWS1 JAK1 JUN JUNB JUND JUP KARS1 KCMF1 KCNK1 KCTD3 KDELR2 KDM1A KDM5B KHDRBS1 KHSRP KIF11 KIF20A KIF20B KIF2C KIF4A KIF5B KIFC1 KLF10 KLHL11 KNTC1 KPNA2 KPNA3 KPNA4 KPNA6 KPNB1 KRT17 KRT18 KRT7 KTN1 KYNU L1CAM LAMA1 LAMA5 LAMB1 LAMB3 LAMC1 LAMP1 LAPTM4A LARP1 LARS1 LAS1L LDHA LDHB LGALS1 LGALS3 LGALS3BP LIFR LIX1L LMAN1 LMNA LMNB1 LMNB2 LPCAT1 LPL LRP1 LRPPRC LRRC40 LRRC47 LRRC58 LRRC59 LSG1 LSM4 MAGEA1 MALSU1 MAMDC2 MAP4 MAPRE1 MARCKS MARCKSL1 MAT2A MBTPS2 MCAM MCL1 MCM2 MCM3 MCM4 MCM5 MCM6 MCM7 MCMBP MDC1 MDH1 MDH2 MEA1 MED10 MET MFAP1 MFSD12 MGST3 MIF MISP MKI67 MMP15 MMUT MOCOS MPHOSPH10 MRPL12 MRPL14 MRPL15 MRPL16 MRPL17 MRPL41 MRPL44 MRPL47 MRPL57 MRPS15 MRPS18B MRPS26 MRPS30 MRPS35 MRPS9 MRTO4 MTCH2 MTHFD1 MTMR6 MTOR MTPN MTREX MYBBP1A MYC MYH9 MYO1C MYO1E NAA15 NACC1 NANS NARS1 NBR1 NCAPD2 NCAPD3 NCAPG NCBP1 NCOA5 NDC1 NDC80 NDFIP1 NDUFA1 NDUFA8 NDUFA9 NDUFB11 NDUFB6 NDUFS5 NDUFS6 NEFH NFKB2 NHLRC2 NIBAN2 NIPBL NME1 NME1-NME2 NOC2L NOC3L NOCT NOL11 NOL6 NOL7 NOL9 NOLC1 NOM1 NONO NOP58 NOTCH2 NPC1 NPR1 NPTX1 NRAS NSUN2 NUAK2 NUCKS1 NUCLEOLIN NUDC NUFIP2 NUP133 NUP153 NUP155 NUP160 NUP188 NUP205 NUP210 NUP88 NUP98 NYAP2 OASL ODC1 OGDH ORC1 OSBP OXCT1 P3H2 P4HB PA2G4 PABPC1 PAGE1 PAK1IP1 PAK2 PAPSS2 PARP1 PARP4 PARVA PBK PCBP1 PCNA PCSK9 PDCD11 PDCD4 PDCD6 PDCD6IP PDE3A PDHA1 PDIA3 PDIA4 PDRG1 PDS5A PEBP1 PERP PFAS PFDN2 PFKP PFN1 PGAM5 PGK1 PGM1 PGP PGRMC1 PHB2 PHGDH PHIP PHLDA2 PIEZO1 PIM1 PIM3 PKM PKN2 PLA2G4A PLAA PLK1 PLK2 PLP2 PLS3 PLXNB2 PNN PNRC1 PODXL2 POLA1 POLDIP2 POLE POLR1A POLR2A POLR2L POMP PPA1 PPIB PPIF PPIL4 PPM1G PPME1 PPP1CB PPP1R10 PPP1R15A PPP1R15B PPP2CA PPP2R1A PPP6C PPRC1 PRC1 PRDX1 PRDX2 PRDX3 PRDX4 PRDX5 PRDX6 PRELID3B PREP PRKDC PRPF19 PRPF4 PRPF40A PRPF6 PRPF8 PRPS1 PRRC2A PRSS23 PRSS56 PSAP PSMA2 PSMA5 PSMA7 PSMB1 PSMB2 PSMB3 PSMB4 PSMB6 PSMB7 PSMC2 PSMC4 PSMD11 PSMD14 PSMD2 PSMD3 PSME4 PTBP1 PTCD3 PTGFRN PUM3 PXDN RAB3GAP2 RAB7A RACK1 RAD21 RAD23B RANBP2 RANBP9 RANGAP1 RARS1 RASIP1 RASSF9 RB1 RBBP7 RBM14 RCC2 RECQL RFC3 RFWD3 RGS2 RHOA RHOB RHOV RIGI RIMOC1 RLF RNASEH2A RNF187 RNF20 RPA1 RPF1 RPL11 RPL18 RPL19 RPL23 RPL24 RPL27 RPL28 RPL3 RPL30 RPL35 RPL35A RPL36 RPL36AL RPL37 RPL37A RPL4 RPL5 RPL8 RPLP1 RPLP2 RPN1 RPN2 RPRD2 RPS11 RPS13 RPS14 RPS16 RPS17 RPS19 RPS21 RPS23 RPS4X RPS5 RPS6 RPS8 RRAGA RRM1 RRP15 RRP1B RRP36 RRP9 RRS1 RSL1D1 RTCB RTF1 RUVBL1 S100A10 S100A11 S100A4 S100A6 S100P SACK1H SAMM50 SART1 SASS6 SCAF1 SCAF11 SCCPDH SCD SCO1 SDC4 SDE2 SDHA SEC22B SEC23IP SEC61A1 SERBP1 SERINC1 SERINC3 SERPINB1 SERPINB5 SETX SF3A1 SF3A2 SF3A3 SF3B1 SF3B2 SF3B3 SF3B4 SF3B5 SF3B6 SFN SFPQ SGK1 SGPP1 SGTA SH3GL2 SHCBP1 SIGMAR1 SIK2 SLC12A7 SLC16A1 SLC1A5 SLC25A13 SLC25A24 SLC25A3 SLC25A5 SLC2A1 SLC30A1 SLC30A7 SLC38A2 SLC3A2 SLC71A1 SLC7A1 SLC7A5 SLF1 SLK SLPI SMARCA5 SMARCC1 SMC1A SMC2 SMC3 SMC5 SMCHD1 SMU1 SNAPC1 SND1 SNRNP200 SNRNP40 SNRPB SNRPD3 SOAT1 SOCS3 SOD1 SP1 SPEN SPTAN1 SQSTM1 SRFBP1 SRRM2 SRSF1 SRSF2 SRSF3 SRSF6 SRSF7 SRSF8 SSRP1 STIP1 STK17A STOM STOML2 STRAP STT3B STXBP3 SUCLG1 SUPT16H SUPT6H SUPV3L1 SURF6 SYAP1 SYDE2 SYNCRIP TAF15 TAF7 TAGLN2 TAP1 TARS1 TCIM TERF2IP TFAP2C TFB2M TFRC TGFBR1 THBS1 THOC2 THRAP3 TICRR TIMM13 TIMM23 TIMP1 TIPRL TK1 TKT TLN1 TM4SF1 TM9SF2 TM9SF3 TMBIM6 TMEM160 TMEM245 TMEM43 TMOD3 TMPO TNFRSF12A TNFSF9 TNKS2 TNPO1 TOMM20 TOMM34 TOMM70 TOP1 TOP2A TOPBP1 TPI1 TPM2 TPR TPX2 TRAF2 TRAM1 TRAP1 TRIM28 TRIP13 TRMT10C TRPC4AP TRUB2 TSC22D1 TSPYL1 TSR1 TTC27 TTF2 TTLL12 TUBA4A TUBB TUBB4B TUFM TXLNA TXLNG TXN TXNDC5 TXNIP TYMS U2AF2 UBA1 UBA2 UBAP2L UBC UBE2T UBLCP1 UBQLN1 UBQLN2 UBR4 UCK2 UQCRC1 UQCRFS1 UQCRQ URB1 URB2 USP1 USP5 USP9X UTP11 UTP14A UTP18 UTP20 UTP25 UTP3 VARS1 VCP VCPIP1 VIM VIRMA VPS35 WBP11 WDR3 WDR33 WDR43 WDR76 WDR77 WLS XAB2 XPO1 XPO5 XRCC5 XRCC6 XRN2 YARS1 YARS2 YRDC YTHDC2 YWHAB YWHAE YWHAG YWHAQ YY1 ZBTB11 ZC3HAV1 ZFR ZMPSTE24 ZNF326 ZNF622 ZNHIT6 ZRANB2
Column: supp_gad.324715.119_Supplemental_TableS1.xlsx-fChange_all_kgXref-Unnamed_1
Caption: Supplemental Material

Paper: PMC6601509
